Gene lists read by software from the paper's tables and supplementary files (Rummagene). Names were converted to human gene symbols, whatever the organism studied; row order is not kept.

Genes (19): ADAMTS18, BRCA2, CCNB3, DNMT3A, FANCA, GNAS, IL7R, IRS1, KMT2D, MUC16, POLE, PRKDC, SETD2, STAG2, SYNE1, TP53, TSC2, TSHR, USH2A
Column: 41698_2025_802_MOESM1_ESM.pdf-72-SYNE1

Genes (28): ADAMTS9, AKT1, ALK, ARID1B, ATM, BCL6, BCL9, BRAF, CDKN1A, ERCC5, HGF, IKBKB, MLH1, MSH2, MUC16, NF1, NF2, NFE2L2, NOTCH4, PDGFRB, PIK3C2B, PIK3R2, PRKCQ, RAD51D, ROS1, RPTOR, SYNE1, USH2A
Column: 41698_2025_802_MOESM1_ESM.pdf-72-RAD51D

Genes (16): ADAMTS18, ALK, BRCA2, BRD4, CCNB3, DNMT3A, GNAS, IRS1, KMT2D, LRP1B, MUC16, MUC4, PRKDC, SYNE1, TET2, TP53
Column: 41698_2025_802_MOESM1_ESM.pdf-73-IRS1

Genes (37): ADAMTS18, ADAMTSL1, AKT1, ARID1A, ARID1B, ATM, BCL6, BCL9, BRD4, CDKN1A, DPYD, EPCAM, FANCD2, FAT1, FGFR3, GNAS, IKBKB, KMT2A, KMT2C, MLH1, MUC16, NF1, NF2, NOTCH3, PDGFRB, PIK3C2B, PIK3R2, PTEN, PTPRT, RAD51D, ROS1, RXRA, SETD2, STAG2, SYNE1, TSC2, TSHR
Column: 41698_2025_802_MOESM1_ESM.pdf-73-NOTCH1

Genes (15): BRCA2, BRD4, FGFR3, GNAS, IRS1, KMT2D, LRP1B, MLH1, MUC16, NFE2L2, NRAS, PRKDC, PTEN, SYNE1, TP53
Column: 41698_2025_802_MOESM1_ESM.pdf-74-USH2A

Genes (38): ABL2, ADAMTS6, ADGRA2, ARID1B, ARID2, ATM, BRAF, CCNB3, CHEK1, CREBBP, DICER1, EPHA2, ERCC4, FANCL, FAT1, FBXW7, FGF6, FLT1, IGF1, KDR, KIT, KRAS, MLH1, MPL, MSH6, MUC16, MUC4, MUC6, MYC, POLE, RAD54L, RECQL4, RXRA, SRC, SYNE1, TSC1, USH2A, XIAP
Column: 41698_2025_802_MOESM1_ESM.pdf-74-BRAF

Genes (10): CYP2B6, IL7R, MLH1, MUC16, NFE2L2, PTPRT, STAG2, SYNE1, TP53, TSC2
Column: 41698_2025_802_MOESM1_ESM.pdf-75-TP53

Genes (43): ADAMTS9, APC, BCL9, CDH1, CDK8, CHEK2, CTNNA1, EPCAM, ERBB2, ERCC5, FAT1, FGFR2, FOXP1, HGF, JAK3, KMT2C, LIG3, MITF, MSH2, MUC16, NFKB1, NOTCH2, NOTCH3, NOTCH4, NSD1, NTRK1, PIK3C2G, PIK3CG, PIK3R3, PRKCQ, PRKN, RBM10, RNF43, RPTOR, SDHA, SMARCA4, SMARCB1, STK11, SYNE1, TET1, TNFRSF14, USH2A, ZNF217
Column: 41698_2025_802_MOESM1_ESM.pdf-75-CRKL

Genes (31): ADAMTSL1, ARID1A, ATM, BRAF, BRCA1, CCNB3, CHEK2, CSF1R, CYP2B6, DPYD, FANCA, FANCD2, FGFR3, JAK2, KMT2C, KRAS, LRP1B, MITF, MLH1, MTOR, MUC16, MUC4, NEFH, NFE2L2, NOTCH1, PRKDC, PTEN, PTPRT, RXRA, TET2, USH2A
Column: 41698_2025_802_MOESM1_ESM.pdf-76-MUC16

Genes (22): ADAMTS18, ARID1B, ATM, BCL6, BRAF, BRCA2, BRD4, EPCAM, FAT1, FGFR3, IGF1R, KMT2C, NF1, NOTCH3, PIK3C2B, PTEN, PTPRD, ROS1, RPTOR, RXRA, USH2A, ZNF217
Column: 41698_2025_802_MOESM1_ESM.pdf-76-CDKN1A

Genes (21): ADAMTS18, ALK, ARID1B, ATM, BRCA2, BRD4, FAT1, FGFR3, GNAS, IRS1, KMT2C, KMT2D, MUC16, NF1, NFE2L2, NOTCH1, NRAS, PTEN, RXRA, SYNE1, TP53
Column: 41698_2025_802_MOESM1_ESM.pdf-77-NFE2L2

Genes (15): ADAMTS18, ALK, ARID1B, ATM, BRCA2, BRD4, EPHB1, FAT1, GNAS, KMT2C, KMT2D, NF1, PTPRD, RXRA, SYNE1
Column: 41698_2025_802_MOESM1_ESM.pdf-77-ADAMTS18

Genes (21): AMER1, CCNB3, CREBBP, DICER1, EPHA2, ERCC4, FANCL, FBXW7, FLT1, KIT, LRP1B, MPL, MUC4, NFE2L2, PDCD1LG2, POLE, PRKDC, RAD54L, SMO, SOCS1, TP53
Column: 41698_2025_802_MOESM1_ESM.pdf-78-MUC16

Genes (20): ADAMTS15, BRAF, CCNB3, CDK5, CREBBP, DICER1, DNMT3A, EPHA2, ERCC4, FANCA, FANCL, FBXW7, FLT1, KIT, MLH1, MPL, MUC4, POLE, RAD54L, USH2A
Column: 41698_2025_802_MOESM1_ESM.pdf-78-PTPRD

Genes (18): AMER1, CCNB3, CREBBP, DICER1, EPHA2, ERCC4, FANCL, FBXW7, FLT1, KIT, MPL, MUC4, PDCD1LG2, POLE, PRKDC, RAD54L, SMO, SOCS1
Column: 41698_2025_802_MOESM1_ESM.pdf-79-SMO

Genes (6): FANCA, GRIN2A, KAT6A, MTOR, RAD51, TET2
Column: 41698_2025_802_MOESM1_ESM.pdf-79-FANCA

Genes (25): ADAMTS15, AMER1, CCNB3, CDK5, CREBBP, DICER1, DNMT3A, EPHA2, ERCC4, FANCA, FANCL, FBXW7, FLT1, GRIN2A, KAT6A, KIT, MPL, MTOR, MUC4, PDCD1LG2, POLE, RAD51, RAD54L, SMO, SOCS1
Column: 41698_2025_802_MOESM1_ESM.pdf-80-RAD54L

Genes (32): ADAMTS15, AKT2, AMER1, CCNB3, CDK5, CREBBP, CSF1R, DICER1, DNMT3A, EPHA2, ERCC4, FANCA, FANCE, FANCL, FBXW7, FGFR4, FLT1, GRIN2A, KAT6A, KIT, KRAS, MPL, MTOR, MUC4, PDCD1LG2, POLE, PRKDC, RAD51, RAD54L, SMO, SOCS1, TET2
Column: 41698_2025_802_MOESM1_ESM.pdf-81-PRKDC

Genes (5): ATR, BLM, BRCA1, FANCE, JAK2
Column: 41698_2025_802_MOESM1_ESM.pdf-81-FANCE

Genes (31): ADAMTS15, AKT2, BRCA1, CCNB3, CDK5, CREBBP, CSF1R, DICER1, DNMT3A, EPHA2, ERCC4, FANCA, FANCE, FANCL, FBXW7, FGFR4, FLT1, GRIN2A, JAK2, KAT6A, KIT, KRAS, MPL, MTOR, MUC4, POLE, PRKDC, RAD51, RAD54L, SOCS1, TET2
Column: 41698_2025_802_MOESM1_ESM.pdf-82-SMO

Genes (36): ADAMTS15, AKT2, AMER1, ATR, BLM, BRCA1, CCNB3, CDK5, CREBBP, CSF1R, DICER1, DNMT3A, EPHA2, ERCC4, FANCA, FANCE, FANCL, FBXW7, FGFR4, FLT1, GRIN2A, JAK2, KAT6A, KIT, KRAS, MET, MPL, MUC4, PDCD1LG2, POLE, PRKDC, RAD51, RAD54L, SMO, SOCS1, TET2
Column: 41698_2025_802_MOESM1_ESM.pdf-83-PRKDC

Genes (13): BRCA1, CCNB3, CSF1R, DNMT3A, FANCA, JAK2, KRAS, MTOR, MUC4, PIK3CA, POLE, PRKDC, TET2
Column: 41698_2025_802_MOESM1_ESM.pdf-84-MTOR

Genes (5): ABL1, ARID2, CARD11, CIC, KDR
Column: 41698_2025_802_MOESM1_ESM.pdf-84-ARID2

Genes (44): ADAMTS13, ADAMTS15, AKT2, AMER1, ARID2, ATR, BLM, BRCA1, CCNB3, CDK5, CREBBP, CSF1R, DICER1, DNMT3A, DTX1, EP300, EPHA2, ERCC4, FANCA, FANCE, FANCL, FBXW7, FGFR4, FLT1, GRIN2A, JAK2, KAT6A, KDR, KEAP1, KIT, KRAS, MET, MPL, MTOR, MUC4, PDCD1LG2, PIK3CA, POLE, PRKDC, RAD51, RAD54L, SMO, SOCS1, TET2
Column: 41698_2025_802_MOESM1_ESM.pdf-85-BRCA1

Genes (14): BRCA1, CCNB3, CSF1R, DNMT3A, FANCA, JAK2, KRAS, MTOR, MUC4, MUC6, PIK3CA, POLE, PRKDC, TET2
Column: 41698_2025_802_MOESM1_ESM.pdf-86-MTOR; 41698_2025_802_MOESM1_ESM.pdf-87-POLE; 41698_2025_802_MOESM1_ESM.pdf-88-PIK3CA; 41698_2025_802_MOESM1_ESM.pdf-90-TET2; 41698_2025_802_MOESM1_ESM.pdf-106-MUC4; and 2 more

Genes (5): CCND3, FGF3, MED12, NTRK2, TENT5C
Column: 41698_2025_802_MOESM1_ESM.pdf-86-FAM46C

Genes (5): ABL2, CDC73, FOXL2, NBN, SOX2
Column: 41698_2025_802_MOESM1_ESM.pdf-88-SOX2

Genes (13): BRCA1, CCNB3, CSF1R, FANCA, JAK2, KRAS, MTOR, MUC4, MUC6, PIK3CA, POLE, PRKDC, TET2
Column: 41698_2025_802_MOESM1_ESM.pdf-89-CSF1R

Genes (5): ABL2, ADAMTS6, MYC, RECQL4, SRC
Column: 41698_2025_802_MOESM1_ESM.pdf-89-ABL2

Genes (5): ATRX, BIRC3, SRC, TSC1, XIAP
Column: 41698_2025_802_MOESM1_ESM.pdf-90-SRC

Genes (43): ADAMTS13, ADAMTS15, AKT2, AMER1, ARID2, ATR, BLM, BRCA1, CCNB3, CDK5, CREBBP, CSF1R, DICER1, DNMT3A, DTX1, EP300, EPHA2, ERCC4, FANCA, FANCE, FANCL, FBXW7, FGFR4, FLT1, GRIN2A, JAK2, KAT6A, KEAP1, KIT, KRAS, MET, MPL, MTOR, MUC4, MUC6, PDCD1LG2, POLE, PRKDC, RAD51, RAD54L, SMO, SOCS1, TET2
Column: 41698_2025_802_MOESM1_ESM.pdf-91-FANCA

Genes (35): ABL1, ABL2, ADAMTS6, BRCA1, CARD11, CCNB3, CCND3, CDC73, CIC, CSF1R, DNMT3A, FANCA, FGF3, FOXL2, H1-2, JAK2, KRAS, MED12, MTOR, MUC4, MUC6, MYC, NBN, NTRK2, POLE, PRKAR1A, PRKDC, RB1, RECQL4, SOX2, SRC, TENT5C, TET2, TSC1, XIAP
Column: 41698_2025_802_MOESM1_ESM.pdf-92-KDR

Genes (23): AMER1, BRCA1, CCNB3, CREBBP, CSF1R, DICER1, DNMT3A, EPHA2, ERCC4, FANCA, IGF1R, JAK2, KRAS, MTOR, MUC4, MUC6, PDCD1LG2, PIK3CA, POLE, PRKDC, SMO, SOCS1, TET2
Column: 41698_2025_802_MOESM1_ESM.pdf-93-MUC4

Genes (50): ABL1, ABL2, ADAMTS13, ADAMTS15, ADAMTS6, AKT2, ARID2, ATR, ATRX, BIRC3, BLM, CARD11, CCND3, CDC73, CDK5, CIC, DTX1, EP300, FANCE, FBXW7, FGF3, FGFR4, FLT1, FLT3, FOXL2, GRIN2A, H1-2, KAT6A, KDR, KEAP1, KIT, MED12, MET, MPL, MYC, NBN, NTRK2, PRKAR1A, PRKCG, PRKDC, RAD51, RAD52, RAD54L, RB1, RECQL4, SOX2, SRC, TENT5C, TSC1, XIAP
Column: 41698_2025_802_MOESM1_ESM.pdf-94-FANCL

Genes (15): BRCA1, CCNB3, CSF1R, DNMT3A, FANCA, IGF1R, JAK2, KRAS, MTOR, MUC4, MUC6, PIK3CA, POLE, PRKDC, TET2
Column: 41698_2025_802_MOESM1_ESM.pdf-95-CCNB3

Genes (16): BRCA1, CCNB3, CSF1R, DNMT3A, FANCA, IGF1R, JAK2, KRAS, MSH6, MTOR, MUC4, MUC6, PIK3CA, POLE, PRKDC, TET2
Column: 41698_2025_802_MOESM1_ESM.pdf-96-TET2; 41698_2025_802_MOESM1_ESM.pdf-99-PRKDC; 41698_2025_802_MOESM1_ESM.pdf-100-TET2; 41698_2025_802_MOESM1_ESM.pdf-101-DNMT3A; 41698_2025_802_MOESM1_ESM.pdf-105-KRAS

Genes (5): BRIP1, CHEK1, EGFR, FGF6, IGF1
Column: 41698_2025_802_MOESM1_ESM.pdf-96-CHEK1

Genes (14): CCNB3, CSF1R, DNMT3A, FANCA, IGF1R, JAK2, KRAS, MTOR, MUC4, MUC6, PIK3CA, POLE, PRKDC, TET2
Column: 41698_2025_802_MOESM1_ESM.pdf-97-POLE

Genes (5): ADGRA2, EGFR, HRAS, PMS1, POLD1
Column: 41698_2025_802_MOESM1_ESM.pdf-97-EGFR

Genes (15): BRCA1, CCNB3, CSF1R, DNMT3A, FANCA, IGF1R, JAK2, MSH6, MTOR, MUC4, MUC6, PIK3CA, POLE, PRKDC, TET2
Column: 41698_2025_802_MOESM1_ESM.pdf-98-BRCA1

Genes (5): CALR, CD19, IRS2, SPEN, TAF1
Column: 41698_2025_802_MOESM1_ESM.pdf-100-CALR

Genes (5): APC, FOXP1, IRS2, SUFU, TEK
Column: 41698_2025_802_MOESM1_ESM.pdf-101-IRS2

Genes (15): BRCA1, CCNB3, CSF1R, DNMT3A, FANCA, IGF1R, JAK2, KRAS, MSH6, MTOR, MUC4, PIK3CA, POLE, PRKDC, TET2
Column: 41698_2025_802_MOESM1_ESM.pdf-102-FANCA

Genes (14): BRCA1, CCNB3, CSF1R, DNMT3A, IGF1R, JAK2, KRAS, MSH6, MUC4, MUC6, PIK3CA, POLE, PRKDC, TET2
Column: 41698_2025_802_MOESM1_ESM.pdf-103-JAK2

Genes (5): CDH1, CTNNA1, ERBB2, FGFR2, PIK3C2G
Column: 41698_2025_802_MOESM1_ESM.pdf-103-PIK3C2G

Genes (13): BRCA1, CCNB3, CSF1R, DNMT3A, IGF1R, JAK2, KRAS, MSH6, MUC4, MUC6, POLE, PRKDC, TET2
Column: 41698_2025_802_MOESM1_ESM.pdf-104-BRCA1

Genes (5): FGFR2, LIG3, NTRK1, PIK3CG, SDHA
Column: 41698_2025_802_MOESM1_ESM.pdf-104-FGFR2

Genes (5): CDK8, NSD1, PRDM1, SDHA, STK11
Column: 41698_2025_802_MOESM1_ESM.pdf-105-SDHA

Genes (15): BRAF, BRCA1, CCNB3, CSF1R, DNMT3A, FANCA, JAK2, KRAS, MTOR, MUC4, MUC6, PIK3CA, POLE, PRKDC, TET2
Column: 41698_2025_802_MOESM1_ESM.pdf-107-JAK2

Genes (36): ABL1, ADGRA2, APC, ATRX, BIRC3, BRIP1, CALR, CARD11, CCND3, CD19, CIC, CRKL, EGFR, FGF3, FLT3, H1-2, HRAS, IRS2, JAK3, PMS1, POLD1, PRKAR1A, PRKCG, PRKN, RAD52, RB1, RNF43, SMARCA4, SMARCB1, SOX2, SPEN, SUFU, TAF1, TEK, TET1, TNFRSF14
Column: 41698_2025_802_MOESM1_ESM.pdf-107-RNF43

Genes (14): BRAF, CCNB3, DNMT3A, FANCA, KMT2C, LRP1B, MLH1, MTOR, MUC4, NOTCH1, NRAS, POLE, PRKDC, PTEN
Column: 41698_2025_802_MOESM1_ESM.pdf-108-BRAF

Genes (31): ARID1B, BRAF, CCNB3, CDK8, CSF1R, DNMT3A, FANCA, FGFR3, KMT2C, KRAS, MLH1, MTOR, MUC16, MUC4, NF1, NFE2L2, NFKB1, NOTCH2, NRAS, NSD1, PIK3C2G, PIK3R3, POLE, PRDM1, PTEN, RBM10, RNF43, RXRA, SMARCB1, SYNE1, TET2
Column: 41698_2025_802_MOESM1_ESM.pdf-108-FOXP1

Genes (15): BRCA1, CCNB3, CSF1R, DNMT3A, FANCA, JAK2, KRAS, MTOR, MUC4, MUC6, PIK3CA, POLE, PRKDC, SYNE1, TET2
Column: 41698_2025_802_MOESM1_ESM.pdf-109-MTOR

Genes (9): ARID1B, ATM, BRCA1, IGF1R, JAK2, MSH6, MUC6, NF1, PIK3CA
Column: 41698_2025_802_MOESM1_ESM.pdf-109-KRAS

Genes (14): AMER1, BRAF, CYP2B6, DNMT3A, IL7R, JAK2, KRAS, MTOR, MUC6, PDCD1LG2, PIK3CA, SMO, SOCS1, TET2
Column: 41698_2025_802_MOESM1_ESM.pdf-110-POLE

Genes (18): ADAMTS15, CREBBP, DICER1, EPHA2, ERCC4, FANCD2, FANCL, FBXW7, FLT1, KIT, MPL, MSH6, NEFH, NF1, PTPRT, RAD54L, STAG2, TSC2
Column: 41698_2025_802_MOESM1_ESM.pdf-110-MSH6

Genes (21): AMER1, CREBBP, CYP2B6, DICER1, EPHA2, ERCC4, FANCD2, FANCL, FBXW7, FLT1, IL7R, KIT, MPL, NEFH, PDCD1LG2, PTPRT, RAD54L, SMO, SOCS1, STAG2, TSC2
Column: 41698_2025_802_MOESM1_ESM.pdf-111-FANCD2

Genes (6): ADAMTS15, ADAMTSL1, CDK5, DPYD, GRIN2A, KAT6A
Column: 41698_2025_802_MOESM1_ESM.pdf-111-ADAMTS15

Genes (24): ADAMTSL1, AMER1, CREBBP, CYP2B6, DICER1, DPYD, EPHA2, ERCC4, FANCD2, FANCL, FBXW7, FLT1, IL7R, KIT, MPL, NEFH, PDCD1LG2, PTPRT, RAD54L, SMO, SOCS1, STAG2, TSC2, TSHR
Column: 41698_2025_802_MOESM1_ESM.pdf-112-PTPRT

Genes (6): AKT2, ARID1A, KAT6A, MITF, RAD51, TSHR
Column: 41698_2025_802_MOESM1_ESM.pdf-112-KAT6A

Genes (29): ADAMTS15, ADAMTSL1, AMER1, CDK5, CREBBP, CYP2B6, DICER1, DPYD, EPHA2, ERCC4, FANCD2, FANCL, FBXW7, FLT1, GRIN2A, IL7R, KAT6A, KIT, MPL, NEFH, PDCD1LG2, PTPRT, RAD51, RAD54L, SMO, SOCS1, STAG2, TSC2, TSHR
Column: 41698_2025_802_MOESM1_ESM.pdf-113-CREBBP

Genes (34): ADAMTS15, ADAMTSL1, AKT2, AMER1, ARID1A, CDK5, CHEK2, CREBBP, CYP2B6, DICER1, DPYD, EPHA2, ERCC4, FANCD2, FANCL, FBXW7, FGFR4, FLT1, GRIN2A, KAT6A, KIT, MITF, MPL, NEFH, PDCD1LG2, PTPRT, RAD51, RAD54L, SETD2, SMO, SOCS1, STAG2, TSC2, TSHR
Column: 41698_2025_802_MOESM1_ESM.pdf-114-DPYD

Genes (35): ADAMTS15, ADAMTSL1, AKT2, AMER1, ARID1A, CDK5, CHEK2, CREBBP, CYP2B6, DICER1, DPYD, EPHA2, ERCC4, FANCD2, FANCE, FANCL, FBXW7, FGFR4, FLT1, GRIN2A, KAT6A, KIT, MITF, MPL, NEFH, PDCD1LG2, PTPRT, RAD51, RAD54L, SETD2, SMO, SOCS1, STAG2, TSC2, TSHR
Column: 41698_2025_802_MOESM1_ESM.pdf-115-AMER1

Genes (37): ADAMTS15, ADAMTSL1, AKT2, AMER1, CDK5, CHEK2, CREBBP, CYP2B6, DICER1, DPYD, EPHA2, ERCC4, FANCD2, FANCE, FANCL, FBXW7, FGFR4, FLT1, GRIN2A, IL7R, KAT6A, KIT, KMT2A, MITF, MPL, NOTCH4, PDCD1LG2, PRKCQ, PTPRT, RAD51, RAD54L, SETD2, SMO, SOCS1, STAG2, TSC2, TSHR
Column: 41698_2025_802_MOESM1_ESM.pdf-116-GRIN2A

Genes (40): ADAMTS15, ADAMTSL1, AKT2, AMER1, ATR, BLM, CDK5, CHEK2, CREBBP, CYP2B6, DICER1, DPYD, EPHA2, ERCC4, FANCD2, FANCE, FANCL, FBXW7, FGFR4, FLT1, GRIN2A, IL7R, KAT6A, KIT, KMT2A, MET, MITF, MPL, NOTCH4, PDCD1LG2, PRKCQ, PTPRT, RAD51, RAD54L, SETD2, SMO, SOCS1, STAG2, TSC2, TSHR
Column: 41698_2025_802_MOESM1_ESM.pdf-117-MITF

Genes (22): ADAMTSL1, AMER1, ARID1A, CHEK2, CYP2B6, DPYD, FANCD2, IKBKB, IL7R, KMT2A, MITF, NEFH, NOTCH4, PDCD1LG2, PRKCQ, PTPRT, SETD2, SMO, SOCS1, STAG2, TSC2, TSHR
Column: 41698_2025_802_MOESM1_ESM.pdf-118-STAG2

Genes (29): ADAMTS13, ADAMTS15, AKT2, AMER1, ATR, BLM, CDK5, CREBBP, DICER1, DTX1, EP300, EPHA2, ERCC4, FANCE, FANCL, FBXW7, FGFR4, FLT1, GRIN2A, KAT6A, KEAP1, KIT, MET, MPL, PDCD1LG2, RAD51, RAD54L, SMO, SOCS1
Column: 41698_2025_802_MOESM1_ESM.pdf-119-CREBBP; 41698_2025_802_MOESM1_ESM.pdf-188-CREBBP

Genes (22): ADAMTSL1, ARID1A, CHEK2, CYP2B6, DPYD, EP300, FANCD2, IKBKB, IL7R, KEAP1, KMT2A, MITF, MSH2, NEFH, NOTCH4, PRKCQ, PTPRT, SETD2, STAG2, TSC2, TSHR, ZNF217
Column: 41698_2025_802_MOESM1_ESM.pdf-120-DTX1

Genes (39): ADAMTS15, ADAMTSL1, AMER1, ARID1A, CDK5, CHEK2, CREBBP, CYP2B6, DICER1, DPYD, EPHA2, ERCC4, FANCD2, FANCL, FBXW7, FLT1, GRIN2A, IKBKB, IL7R, KAT6A, KIT, KMT2A, MITF, MPL, MSH2, NEFH, NOTCH4, PDCD1LG2, PRKCQ, PTPRT, RAD51, RAD54L, SETD2, SMO, SOCS1, STAG2, TSC2, TSHR, ZNF217
Column: 41698_2025_802_MOESM1_ESM.pdf-121-DPYD

Genes (39): ABL1, ADAMTS13, ADAMTS15, AKT2, AMER1, ARID2, ATR, BLM, CARD11, CDK5, CIC, CREBBP, CYP2B6, DICER1, DTX1, EP300, EPHA2, ERCC4, FANCD2, FANCE, FANCL, FBXW7, FGFR4, FLT1, GRIN2A, H1-2, IL7R, KAT6A, KDR, KEAP1, KIT, MET, MPL, NEFH, PDCD1LG2, RAD51, RAD54L, SMO, SOCS1
Column: 41698_2025_802_MOESM1_ESM.pdf-122-AKT2

Genes (34): ADAMTSL1, AMER1, ARID1A, CHEK2, CREBBP, CYP2B6, DICER1, DPYD, EPHA2, ERCC4, FANCD2, FANCL, FBXW7, FLT1, IKBKB, IL7R, KIT, KMT2A, MITF, MPL, MSH2, NEFH, NOTCH4, PDCD1LG2, PRKCQ, PTPRT, RAD51D, SETD2, SMO, SOCS1, STAG2, TSC2, TSHR, ZNF217
Column: 41698_2025_802_MOESM1_ESM.pdf-123-PTPRT

Genes (50): ABL1, ADAMTS13, ADAMTS15, ADAMTSL1, AKT2, AMER1, ARID1A, ARID2, ATR, BLM, CARD11, CDK5, CHEK2, CIC, CREBBP, CYP2B6, DICER1, DPYD, DTX1, EP300, EPHA2, ERCC4, FANCD2, FANCE, FGFR4, GRIN2A, H1-2, IKBKB, IL7R, KAT6A, KDR, KEAP1, KMT2A, MET, MITF, MSH2, NEFH, NOTCH4, PDCD1LG2, PRKCQ, PTPRT, RAD51, RAD51D, SETD2, SMO, SOCS1, STAG2, TSC2, TSHR, ZNF217
Column: 41698_2025_802_MOESM1_ESM.pdf-124-RAD54L

Genes (35): ABL1, ADAMTS13, ADAMTS15, AKT2, AMER1, ARID2, ATR, BLM, CARD11, CDK5, CIC, CREBBP, DICER1, DTX1, EP300, EPHA2, ERCC4, FANCE, FANCL, FBXW7, FGFR4, FLT1, GRIN2A, H1-2, KAT6A, KDR, KEAP1, KIT, MET, MPL, PDCD1LG2, RAD51, RAD54L, SMO, SOCS1
Column: 41698_2025_802_MOESM1_ESM.pdf-125-FANCL; 41698_2025_802_MOESM1_ESM.pdf-192-DTX1; 41698_2025_802_MOESM1_ESM.pdf-193-ERCC4

Genes (40): ABL1, ADAMTS13, ADAMTS15, AKT2, AMER1, ARID2, ATR, BLM, CARD11, CDK5, CIC, CREBBP, CYP2B6, DICER1, DTX1, EP300, EPHA2, ERCC4, FANCE, FANCL, FBXW7, FGFR4, FLT1, GRIN2A, H1-2, IL7R, KAT6A, KDR, KEAP1, KIT, MED12, MET, MPL, NTRK2, PDCD1LG2, RAD51, RAD54L, SMO, SOCS1, TENT5C
Column: 41698_2025_802_MOESM1_ESM.pdf-126-MET

Genes (50): ADAMTS13, ADAMTS15, ADAMTSL1, AKT1, AKT2, AMER1, ARID1A, ATR, BLM, CDK5, CHEK2, CREBBP, DICER1, DPYD, DTX1, EP300, EPHA2, ERCC4, FANCE, FANCL, FBXW7, FGFR4, FLT1, GRIN2A, IKBKB, KAT6A, KIT, KMT2A, MET, MITF, MPL, MSH2, NEFH, NF2, NOTCH4, PDCD1LG2, PIK3R2, PRKCQ, PTPRT, RAD51, RAD51D, RAD54L, ROS1, SETD2, SMO, SOCS1, STAG2, TSC2, TSHR, ZNF217
Column: 41698_2025_802_MOESM1_ESM.pdf-127-FANCD2

Genes (34): ABL1, ADAMTSL1, AKT1, ARID1A, ARID2, CARD11, CHEK2, CIC, CYP2B6, DPYD, FANCD2, H1-2, IKBKB, IL7R, KDR, KMT2A, MED12, MITF, MSH2, NEFH, NF2, NOTCH4, NTRK2, PIK3R2, PRKCQ, PTPRT, RAD51D, ROS1, SETD2, STAG2, TENT5C, TSC2, TSHR, ZNF217
Column: 41698_2025_802_MOESM1_ESM.pdf-128-KEAP1

Genes (25): ADAMTSL1, AKT1, ARID1A, CHEK2, CYP2B6, DPYD, FANCD2, IKBKB, IL7R, KMT2A, MITF, MSH2, NEFH, NF2, NOTCH4, PIK3R2, PRKCQ, PTPRT, RAD51D, ROS1, SETD2, STAG2, TSC2, TSHR, ZNF217
Column: 41698_2025_802_MOESM1_ESM.pdf-129-PRKCQ

Genes (25): ADAMTSL1, AKT1, ARID1A, BCL9, CYP2B6, DPYD, EPCAM, FANCD2, IKBKB, IL7R, KMT2A, MITF, MSH2, NEFH, NF2, PIK3R2, PRKCQ, PTPRT, RAD51D, ROS1, SETD2, STAG2, TSC2, TSHR, ZNF217
Column: 41698_2025_802_MOESM1_ESM.pdf-130-IKBKB; 41698_2025_802_MOESM1_ESM.pdf-295-ADAMTSL1

Genes (44): ADAMTS15, ADAMTSL1, AKT1, AMER1, ARID1A, BCL9, CDK5, CREBBP, CYP2B6, DICER1, DPYD, EPCAM, EPHA2, ERCC4, FANCD2, FANCL, FBXW7, FLT1, GRIN2A, IKBKB, IL7R, KAT6A, KIT, KMT2A, MITF, MPL, MSH2, NEFH, NF2, PDCD1LG2, PIK3R2, PRKCQ, PTPRT, RAD51, RAD51D, RAD54L, ROS1, SETD2, SMO, SOCS1, STAG2, TSC2, TSHR, ZNF217
Column: 41698_2025_802_MOESM1_ESM.pdf-131-RAD51D

Genes (43): ABL1, ADAMTS13, ADAMTS15, AKT2, AMER1, ARID2, ATR, BLM, CARD11, CCND3, CDK5, CIC, CREBBP, DICER1, DTX1, EP300, EPHA2, ERCC4, FANCE, FANCL, FBXW7, FGF3, FGFR4, FLT1, GRIN2A, H1-2, KAT6A, KDR, KEAP1, KIT, MED12, MET, MPL, NTRK2, PDCD1LG2, PRKAR1A, RAD51, RAD54L, RB1, SMO, SOCS1, SOX2, TENT5C
Column: 41698_2025_802_MOESM1_ESM.pdf-132-AKT2; 41698_2025_802_MOESM1_ESM.pdf-133-EP300; 41698_2025_802_MOESM1_ESM.pdf-198-NTRK2; 41698_2025_802_MOESM1_ESM.pdf-199-SMO

Genes (33): ADAMTSL1, ARID1A, CCND3, CHEK2, CYP2B6, DPYD, EPCAM, FANCD2, FGF3, IKBKB, IL7R, KMT2A, MED12, MITF, MSH2, NEFH, NOTCH3, NOTCH4, NTRK2, PDGFRB, PIK3R2, PRKAR1A, PRKCQ, PTPRT, RAD51D, RB1, ROS1, RPTOR, SETD2, SOX2, STAG2, TSHR, ZNF217
Column: 41698_2025_802_MOESM1_ESM.pdf-134-FAM46C

Genes (50): ABL1, ADAMTS13, ADAMTS15, AKT2, AMER1, ARID2, ATR, BLM, CARD11, CCND3, CDK5, CIC, CREBBP, DICER1, DTX1, EP300, EPCAM, EPHA2, ERCC4, FANCE, FANCL, FBXW7, FGF3, FGFR4, FLT1, GRIN2A, H1-2, KAT6A, KDR, KEAP1, KIT, MED12, MET, MPL, NOTCH3, NTRK2, PDCD1LG2, PDGFRB, PIK3R2, PRKAR1A, RAD51, RAD51D, RAD54L, RB1, ROS1, RPTOR, SMO, SOCS1, TENT5C, ZNF217
Column: 41698_2025_802_MOESM1_ESM.pdf-135-MSH2

Genes (29): ADAMTSL1, ARID1A, CDC73, CHEK2, CYP2B6, DPYD, EPCAM, FANCD2, FOXL2, IKBKB, IL7R, KMT2A, MITF, MSH2, NBN, NEFH, NOTCH3, NOTCH4, PDGFRB, PIK3R2, PRKCQ, PTPRT, RAD51D, ROS1, RPTOR, SETD2, STAG2, TSHR, ZNF217
Column: 41698_2025_802_MOESM1_ESM.pdf-136-SOX2

Genes (26): ADAMTSL1, ARID1A, CHEK2, CYP2B6, DPYD, EPCAM, FANCD2, IKBKB, IL7R, KMT2A, MITF, MSH2, NEFH, NOTCH3, NOTCH4, PDGFRB, PIK3R2, PRKCQ, PTPRT, RAD51D, ROS1, RPTOR, SETD2, STAG2, TSHR, ZNF217
Column: 41698_2025_802_MOESM1_ESM.pdf-137-ROS1

Genes (27): ADAMTSL1, ARID1A, CHEK2, CYP2B6, DPYD, EPCAM, FANCD2, IKBKB, IL7R, KMT2A, MITF, MSH2, NEFH, NOTCH3, NOTCH4, PDGFRB, PIK3R2, PRKCQ, PTPRT, RAD51D, ROS1, RPTOR, SETD2, STAG2, TSC2, TSHR, ZNF217
Column: 41698_2025_802_MOESM1_ESM.pdf-138-PIK3R2

Genes (41): ADAMTS9, ADAMTSL1, AKT1, AMER1, ARID1A, BCL9, CHEK2, CREBBP, CYP2B6, DICER1, DPYD, EPCAM, EPHA2, ERCC4, FANCD2, FANCL, FBXW7, FLT1, IKBKB, IL7R, KIT, KMT2A, MITF, MSH2, NEFH, NF2, NOTCH3, NOTCH4, PDCD1LG2, PDGFRB, PIK3R2, PRKCQ, PTPRT, ROS1, RPTOR, SETD2, SMO, SOCS1, TSC2, TSHR, ZNF217
Column: 41698_2025_802_MOESM1_ESM.pdf-139-AKT1

Genes (50): ABL1, ABL2, ADAMTS13, ADAMTS15, ADAMTS6, ADAMTSL1, AKT2, ARID2, ATR, BLM, CARD11, CCND3, CDC73, CDK5, CIC, CYP2B6, DPYD, DTX1, EP300, FANCD2, FANCE, FGF3, FGFR4, FOXL2, GRIN2A, H1-2, IL7R, KAT6A, KDR, KEAP1, MED12, MET, MITF, MYC, NBN, NEFH, NTRK2, PRKAR1A, PTPRT, RAD51, RAD54L, RB1, RECQL4, SOX2, SRC, TENT5C, TSC1, TSC2, TSHR, XIAP
Column: 41698_2025_802_MOESM1_ESM.pdf-140-MPL

Genes (50): ABL1, ADAMTS13, ADAMTS15, ADAMTS9, AKT1, AKT2, AMER1, ARID2, ATR, BCL9, BLM, CDK5, CHEK2, CREBBP, DICER1, DTX1, EP300, EPCAM, EPHA2, ERCC4, FANCE, FANCL, FBXW7, FGFR4, FLT1, GRIN2A, IKBKB, KAT6A, KDR, KEAP1, KIT, KMT2A, MET, MPL, MSH2, NF2, NOTCH3, NOTCH4, PDCD1LG2, PDGFRB, PIK3R2, PRKCQ, RAD51, RAD54L, ROS1, RPTOR, SETD2, SMO, SOCS1, ZNF217
Column: 41698_2025_802_MOESM1_ESM.pdf-141-ARID1A

Genes (49): ABL2, ADAMTS6, ADAMTS9, ADAMTSL1, AKT1, ARID1A, BCL9, CCND3, CDC73, CHEK2, CIC, CYP2B6, DPYD, EPCAM, FANCD2, FGF3, FOXL2, H1-2, IKBKB, IL7R, KMT2A, MED12, MITF, MSH2, MYC, NBN, NEFH, NF2, NOTCH3, NOTCH4, NTRK2, PDGFRB, PIK3R2, PRKAR1A, PRKCQ, PTPRT, RB1, RECQL4, ROS1, RPTOR, SETD2, SOX2, SRC, TENT5C, TSC1, TSC2, TSHR, XIAP, ZNF217
Column: 41698_2025_802_MOESM1_ESM.pdf-142-CARD11

Genes (31): ADAMTS9, ADAMTSL1, AKT1, ARID1A, BCL9, CHEK2, CYP2B6, DPYD, EPCAM, FANCD2, IKBKB, IL7R, KMT2A, MITF, MSH2, NEFH, NF2, NOTCH3, NOTCH4, PDGFRB, PIK3R2, PRKCQ, PTPRT, RAD51D, ROS1, RPTOR, SETD2, STAG2, TSC2, TSHR, ZNF217
Column: 41698_2025_802_MOESM1_ESM.pdf-143-IL7R

Genes (32): ADAMTS9, AKT1, ARID1A, BCL9, CHEK2, CYP2B6, DPYD, EPCAM, ERCC5, FANCD2, HGF, IKBKB, IL7R, KMT2A, MITF, MSH2, NEFH, NF2, NOTCH3, NOTCH4, PDGFRB, PIK3R2, PRKCQ, PTPRT, RAD51D, ROS1, RPTOR, SETD2, STAG2, TSC2, TSHR, ZNF217
Column: 41698_2025_802_MOESM1_ESM.pdf-144-ROS1; 41698_2025_802_MOESM1_ESM.pdf-145-ARID1A; 41698_2025_802_MOESM1_ESM.pdf-146-ADAMTS9

Genes (50): ABL1, ADAMTS13, ADAMTS15, ADAMTS9, AKT1, AKT2, AMER1, ARID2, ATR, BCL9, BLM, CARD11, CDK5, CIC, CREBBP, DICER1, DTX1, EP300, EPCAM, EPHA2, ERCC4, ERCC5, FANCE, FANCL, FBXW7, FGFR4, FLT1, GRIN2A, H1-2, HGF, KAT6A, KDR, KEAP1, KIT, MET, MPL, MSH2, NF2, NOTCH3, PDCD1LG2, PDGFRB, PIK3R2, RAD51, RAD51D, RAD54L, ROS1, RPTOR, SMO, SOCS1, ZNF217
Column: 41698_2025_802_MOESM1_ESM.pdf-147-IKBKB

Genes (50): ABL2, ADAMTS6, ADAMTSL1, AKT1, ARID1A, ATRX, BIRC3, CCND3, CD79B, CDC73, CDK4, CHEK2, CYP2B6, DPYD, ERBB3, FGF3, FLT3, FOXL2, IKBKB, IL7R, KMT2A, MED12, MITF, MSH2, MYC, MYCL, NBN, NEFH, NF2, NOTCH4, NTRK2, NTRK3, PIK3R2, PRKAR1A, PRKCG, PTPRT, RAD51D, RAD52, RB1, RECQL4, ROS1, SOX2, SRC, STAG2, TSC1, TSC2, TSHR, UBR5, XIAP, ZNF217
Column: 41698_2025_802_MOESM1_ESM.pdf-148-FAM46C

Genes (29): ADAMTS9, ADAMTSL1, AKT1, ARID1A, BCL9, CHEK2, CYP2B6, DPYD, EPCAM, HGF, IKBKB, IL7R, KMT2A, MITF, MSH2, NEFH, NF2, NOTCH3, NOTCH4, PDGFRB, PIK3R2, PTPRT, RAD51D, ROS1, RPTOR, STAG2, TSC2, TSHR, ZNF217
Column: 41698_2025_802_MOESM1_ESM.pdf-149-BCL9

Genes (50): ABL1, ADAMTS13, ADAMTS15, ADAMTS9, AKT1, AKT2, AMER1, ARID2, ATR, BCL9, BLM, CARD11, CDK5, CIC, CREBBP, DICER1, DTX1, EP300, EPCAM, EPHA2, ERCC4, FANCE, FANCL, FBXW7, FGFR4, FLT1, GRIN2A, H1-2, HGF, KAT6A, KDR, KEAP1, KIT, MED12, MET, MPL, NF2, NOTCH3, PDCD1LG2, PDGFRB, PIK3R2, RAD51, RAD51D, RAD54L, ROS1, RPTOR, SMO, SOCS1, TENT5C, ZNF217
Column: 41698_2025_802_MOESM1_ESM.pdf-150-MSH2

Genes (50): ABL2, ADAMTS6, ADAMTSL1, AKT1, ARID1A, ATRX, BCL9, BIRC3, CCND3, CD79B, CDC73, CDK4, CHEK2, CYP2B6, ERBB3, FANCD2, FGF3, FLT3, FOXL2, IKBKB, IL7R, KMT2A, MITF, MSH2, MYC, MYCL, NBN, NEFH, NF2, NOTCH4, NTRK3, PIK3R2, PRKAR1A, PRKCG, PRKCQ, PTPRT, RAD51D, RAD52, RB1, RECQL4, SETD2, SOX2, SRC, STAG2, TSC1, TSC2, TSHR, UBR5, XIAP, ZNF217
Column: 41698_2025_802_MOESM1_ESM.pdf-151-NTRK2

Genes (32): ADAMTSL1, AKT1, ARID1A, BCL9, CDKN1A, CHEK2, CYP2B6, EPCAM, ERCC5, FANCD2, HGF, IKBKB, IL7R, KMT2A, MITF, MSH2, NEFH, NF2, NOTCH3, NOTCH4, PDGFRB, PIK3C2B, PIK3R2, PRKCQ, PTPRT, RAD51D, RPTOR, SETD2, STAG2, TSC2, TSHR, ZNF217
Column: 41698_2025_802_MOESM1_ESM.pdf-152-EPCAM; 41698_2025_802_MOESM1_ESM.pdf-153-CHEK2

Genes (33): ADAMTSL1, AKT1, ARID1A, BCL9, CDKN1A, CHEK2, CYP2B6, DPYD, EPCAM, ERCC5, FANCD2, HGF, IKBKB, IL7R, KMT2A, MITF, MSH2, NEFH, NF2, NOTCH3, NOTCH4, PDGFRB, PIK3C2B, PIK3R2, PRKCQ, PTPRT, RAD51D, RPTOR, SETD2, STAG2, TSC2, TSHR, ZNF217
Column: 41698_2025_802_MOESM1_ESM.pdf-154-CDKN1A

Genes (33): ADAMTS9, ADAMTSL1, AKT1, ARID1A, BCL9, CDKN1A, CHEK2, CYP2B6, DPYD, EPCAM, ERCC5, FANCD2, IKBKB, IL7R, KMT2A, MITF, MSH2, NEFH, NF2, NOTCH3, NOTCH4, PDGFRB, PIK3C2B, PIK3R2, PRKCQ, PTPRT, RAD51D, ROS1, SETD2, STAG2, TSC2, TSHR, ZNF217
Column: 41698_2025_802_MOESM1_ESM.pdf-155-IKBKB; 41698_2025_802_MOESM1_ESM.pdf-156-FANCD2; 41698_2025_802_MOESM1_ESM.pdf-157-RAD51D; 41698_2025_802_MOESM1_ESM.pdf-158-STAG2

Genes (50): ABL1, ADAMTS13, ADAMTS15, ADAMTS9, AKT2, AMER1, ARID2, ATR, BLM, CARD11, CCND3, CDK5, CDKN1A, CIC, CREBBP, DICER1, DTX1, EP300, EPCAM, EPHA2, ERCC4, ERCC5, FANCE, FANCL, FBXW7, FGF3, FGFR4, FLT1, GRIN2A, H1-2, HGF, KAT6A, KDR, KEAP1, KIT, MED12, MET, MPL, NOTCH3, NTRK2, PDCD1LG2, PIK3C2B, PRKAR1A, RAD51, RAD54L, RB1, RPTOR, SMO, SOCS1, TENT5C
Column: 41698_2025_802_MOESM1_ESM.pdf-159-BCL9

Genes (50): ABL2, ADAMTS6, ADAMTSL1, ADGRA2, ARID1A, ATRX, BIRC3, BRIP1, CD79B, CDC73, CDK4, CHEK1, CHEK2, CRKL, CYP2B6, DPYD, EGFR, ERBB3, FANCD2, FGF6, FLT3, FOXL2, HRAS, IGF1, IL7R, JAK3, MITF, MYC, MYCL, NBN, NEFH, NTRK3, PMS1, POLD1, PRKCG, PRKN, PTPRT, RAD52, RECQL4, SETD2, SMARCA4, SRC, STAG2, TET1, TNFRSF14, TSC1, TSC2, TSHR, UBR5, XIAP
Column: 41698_2025_802_MOESM1_ESM.pdf-160-SOX2

Genes (34): ADAMTS9, ADAMTSL1, AKT1, ARID1A, BCL9, CDKN1A, CHEK2, CYP2B6, DPYD, EPCAM, ERCC5, FANCD2, HGF, IKBKB, IL7R, KMT2A, MITF, MSH2, NEFH, NF2, NOTCH3, NOTCH4, PDGFRB, PIK3C2B, PIK3R2, PRKCQ, PTPRT, RAD51D, ROS1, RPTOR, SETD2, STAG2, TSC2, TSHR
Column: 41698_2025_802_MOESM1_ESM.pdf-161-KMT2A; 41698_2025_802_MOESM1_ESM.pdf-162-HGF

Genes (35): ADAMTS9, ADAMTSL1, AKT1, ARID1A, BCL6, BCL9, CDKN1A, CHEK2, CYP2B6, DPYD, EPCAM, ERCC5, FANCD2, HGF, IKBKB, IL7R, KMT2A, MITF, NEFH, NF2, NOTCH3, NOTCH4, PDGFRB, PIK3C2B, PIK3R2, PRKCQ, PTPRT, RAD51D, ROS1, RPTOR, SETD2, STAG2, TSC2, TSHR, ZNF217
Column: 41698_2025_802_MOESM1_ESM.pdf-163-KMT2A; 41698_2025_802_MOESM1_ESM.pdf-164-ERCC5

Genes (36): ADAMTS9, ADAMTSL1, AKT1, ARID1A, BCL6, BCL9, CDKN1A, CHEK2, CYP2B6, DPYD, EPCAM, ERCC5, FANCD2, HGF, IKBKB, IL7R, KMT2A, MITF, MSH2, NEFH, NF2, NOTCH3, NOTCH4, PDGFRB, PIK3C2B, PIK3R2, PRKCQ, PTPRT, RAD51D, ROS1, RPTOR, SETD2, STAG2, TSC2, TSHR, ZNF217
Column: 41698_2025_802_MOESM1_ESM.pdf-165-ARID1A; 41698_2025_802_MOESM1_ESM.pdf-176-NOTCH3; 41698_2025_802_MOESM1_ESM.pdf-177-TSC2; 41698_2025_802_MOESM1_ESM.pdf-178-AKT1

Genes (34): ADAMTS9, ADAMTSL1, AKT1, ARID1A, BCL6, BCL9, CHEK2, CYP2B6, DPYD, EPCAM, ERCC5, FANCD2, HGF, IKBKB, IL7R, KMT2A, MITF, MSH2, NEFH, NF2, NOTCH3, NOTCH4, PDGFRB, PIK3R2, PRKCQ, PTPRT, RAD51D, ROS1, RPTOR, SETD2, STAG2, TSC2, TSHR, ZNF217
Column: 41698_2025_802_MOESM1_ESM.pdf-166-NOTCH3; 41698_2025_802_MOESM1_ESM.pdf-167-TSHR; 41698_2025_802_MOESM1_ESM.pdf-168-NOTCH3

Genes (34): ADAMTS9, ADAMTSL1, AKT1, ARID1A, BCL9, CDKN1A, CHEK2, CYP2B6, DPYD, ERCC5, FANCD2, HGF, IKBKB, IL7R, KMT2A, MITF, MSH2, NEFH, NF2, NOTCH3, NOTCH4, PDGFRB, PIK3C2B, PIK3R2, PRKCQ, PTPRT, RAD51D, ROS1, RPTOR, SETD2, STAG2, TSC2, TSHR, ZNF217
Column: 41698_2025_802_MOESM1_ESM.pdf-169-TSHR; 41698_2025_802_MOESM1_ESM.pdf-170-PDGFRB; 41698_2025_802_MOESM1_ESM.pdf-171-TSHR; 41698_2025_802_MOESM1_ESM.pdf-172-PDGFRB; 41698_2025_802_MOESM1_ESM.pdf-173-TSHR; and 1 more

Paper: PMC11733018 (part 2 of 4)
